Paper: PMC10996174
Source: Rummagene, which extracts columns of genes from supplementary tables. Genes are given as human symbols even where the study used another organism, and not in the table's order.

Column: 12967_2024_Article_5145.nxml-Table_2-Gene
Genes (8): DKK1, FOSL1, MYC, GAPDH, GNG4, NOG, WNT1, EGFR
